Paper: PMC7883898 (part 1 of 2)
Gene lists read by software from the paper's tables and supplementary files (Rummagene). Names were converted to human gene symbols, whatever the organism studied; row order is not kept.

Column: Table_7.XLSX-Supplementary_table_7-Unnamed_1
Caption: Click here for additional data file
Genes (2487): A2M AAAS AAGAB AARS1 ABAT ABCA1 ABCA2 ABCA3 ABHD12 ABHD14A ABHD2 ABHD8 ABLIM2 ABLIM3 ABR ACAP1 ACHE ACKR1 ACO2 ACOT8 ACSF2 ACSL4 ACSS1 ACTB ACTG1 ACTG2 ACTL6B ACTN4 ACVR2A ADA ADAM11 ADAM15 ADAM17 ADAM23 ADAMTS10 ADAMTS12 ADAP1 ADCY1 ADCY2 ADCY5 ADCYAP1R1 ADD2 ADD3 ADGRA1 ADGRB1 ADGRB2 ADGRL1 ADGRL2 ADO ADORA1 AFF2 AFF3 AFMID AGAP2 AGAP3 AGPAT3 AGT AHCY AHI1 AHNAK2 AJAP1 AJM1 AK4 AK5 AKAP10 AKAP6 AKAP9 AKR1C1 AKR1C2 ALCAM ALDH2 ALDH5A1 ALDOC ALKAL2 ALYREF AMER2 AMER3 AMIGO1 ANK2 ANKFY1 ANKHD1 ANKIB1 ANKRA2 ANKRD12 ANKRD13C ANKRD13D ANKRD28 ANKRD34A ANKRD36C ANKS1A ANKS1B ANKS6 ANOS1 ANP32A ANP32B ANP32E ANXA1 ANXA2 ANXA5 ANXA6 AP2A2 AP3B2 AP3D1 AP3S2 AP5Z1 APBA1 APBB1 APBB2 APC APC2 APIP APLN APLNR APLP1 APMAP APOD APOE APPL1 APRT AQP4 AR ARAP3 ARB2A ARF3 ARFGEF3 ARFRP1 ARG2 ARHGAP11A ARHGAP17 ARHGAP23 ARHGAP28 ARHGAP29 ARHGAP32 ARHGAP33 ARHGAP35 ARHGDIB ARHGDIG ARHGEF2 ARHGEF4 ARID3A ARID4A ARL3 ARL4A ARL4C ARL6IP5 ARL8A ARNT2 ARPP21 ARSD ARSI ARVCF ASAP2 ASB8 ASCL1 ASF1B ASGR1 ASIC2 ASIC4 ASPHD1 ASPM ASTN1 ASTN2 ASXL3 ATAD2 ATAD3A ATAT1 ATCAY ATG10 ATG12 ATG4D ATP13A2 ATP1A2 ATP1A3 ATP1B1 ATP1B2 ATP2B2 ATP2C1 ATP5MC2 ATP5MC3 ATP6AP1 ATP6AP2 ATP6V0A1 ATP6V0B ATP6V0E2 ATP6V1A ATP8A1 ATP8A2 ATP9A ATRX ATXN1 AURKA AURKB AUTS2 AVEN AXL B2M B3GALT2 B3GAT1 B3GAT2 B4GALT2 B4GALT5 BAIAP3 BASP1 BBLN BCAN BCAR1 BCAR3 BCAT1 BCL2L12 BEND6 BEX1 BEX2 BEX5 BGN BHLHE22 BHLHE41 BIRC5 BLCAP BLMH BMERB1 BMP3 BMP8B BNIP2 BRCA1 BRD10 BRD3OS BRSK1 BRSK2 BSCL2 BTBD6 BTBD9 BTF3 BUB1 BZW2 C11orf87 C11orf96 C14orf132 C15orf40 C18orf54 C1QL1 C1QL4 C1QTNF6 C1orf21 C1orf56 C21orf58 C2CD4C C2orf68 C2orf72 C2orf80 C5orf22 C6orf120 C6orf89 CA11 CA12 CA14 CABIN1 CABLES1 CACNA1A CACNA1G CACNA1H CACNA1I CACNA2D1 CACNA2D2 CACNB1 CACNB2 CACNG2 CACNG8 CADM2 CADM3 CADM4 CADPS CALB2 CALD1 CALM1 CALR CALU CALY CAMK1D CAMK2A CAMK2G CAMK2N1 CAMK2N2 CAMK4 CAMKV CAMLG CAMSAP2 CAMSAP3 CAMTA1 CAMTA2 CANT1 CAP1 CAPN5 CAPZB CARHSP1 CARMIL2 CARMIL3 CASC3 CASKIN1 CBFA2T2 CBX2 CBX3 CBX6 CC2D1A CCDC106 CCDC107 CCDC138 CCDC18 CCDC184 CCDC24 CCDC28B CCDC3 CCDC30 CCDC7 CCDC80 CCDC85C CCDC92 CCN1 CCN2 CCNA2 CCNB1 CCNB2 CCND1 CCND2 CCNF CCNG1 CCNI CCNJ CCS CCSER2 CCT2 CCT5 CCZ1 CD24 CD276 CD37 CD82 CD9 CD93 CD99L2 CDC20 CDC25B CDC25C CDC42EP4 CDC42SE2 CDC45 CDC50A CDC6 CDCA2 CDCA3 CDCA7 CDCA8 CDH13 CDH18 CDH4 CDH6 CDH7 CDH8 CDIPT CDK1 CDK12 CDK2 CDK4 CDK5R1 CDK5R2 CDK5RAP2 CDK6 CDKL2 CDKL5 CDKN1C CDKN2A CDKN2D CDT1 CEBPZ CELF4 CELSR2 CEMIP2 CENATAC CEND1 CENPA CENPB CENPE CENPF CENPH CENPM CENPO CENPQ CENPU CENPV CENPW CEP126 CEP170 CEP170B CEP290 CEP41 CEP55 CERCAM CERS6 CERT1 CFAP210 CFAP36 CFAP90 CGREF1 CHAC1 CHAF1A CHD1 CHD5 CHDH CHEK1 CHGA CHGB CHKA CHLSN CHMP1B CHPF CHRM3 CHRM5 CHRNA4 CHRNB2 CHST1 CHST10 CHST15 CHST8 CIAO3 CIP2A CISD1 CIT CITED2 CIZ1 CKAP2 CKAP2L CKMT1A CKMT1B CKS1B CKS2 CLCN3 CLCN7 CLEC11A CLEC2L CLIC1 CLIC4 CLIP2 CLIP3 CLN8 CLPTM1 CLSPN CLSTN1 CLSTN3 CLTB CLU CMIP CMTM3 CMTM6 CMTM7 CNBP CNGB1 CNIH2 CNN2 CNOT4 CNR1 CNRIP1 CNTN2 CNTNAP2 COA1 COG1 COG7 COL11A1 COL12A1 COL13A1 COL2A1 COL3A1 COL4A1 COL4A2 COL5A2 COL6A2 COL8A1 COLEC12 COLGALT2 COMMD7 COMMD9 COQ4 CORO1C COTL1 COXFA4L2 CPD CPE CPEB1 CPEB3 CPEB4 CPNE1 CPNE5 CPNE7 CPS1 CPSF1 CPSF3 CPSF7 CPTP CPXM1 CPXM2 CRABP1 CRACD CREBBP CREG2 CRH CRK CRMP1 CRY2 CRYAB CSDC2 CSE1L CSNK1G2 CSPG5 CSRNP3 CSRP2 CST3 CTDSP2 CTNNA1 CTNNA2 CTNNAL1 CTNND2 CTSB CTSD CTU1 CXADR CXXC4 CYB561 CYBA CYCS CYFIP1 CYFIP2 CYGB CYP26B1 CYP46A1 CYSTM1 CYTH1 CYYR1 CZIB DAAM1 DAB2 DAB2IP DACH1 DACH2 DACT3 DBP DCC DCLK1 DCLK2 DCTN1 DCX DDX24 DDX39A DDX5 DEAF1 DEDD2 DEK DEPDC1 DEPDC1B DGCR6 DGCR6L DGKE DGKI DGLUCY DHRS3 DHRS7B DHX36 DHX37 DIAPH3 DIO3 DIP2C DIPK1C DISP2 DKK3 DLG2 DLGAP3 DLGAP5 DLL3 DMAC1 DMPK DMTN DNAAF11 DNAH11 DNAJB2 DNAJC5 DNM1 DNM3 DNMT1 DNMT3B DOC2A DOC2B DOCK3 DOK1 DOK6 DOP1B DPF1 DPP6 DPYSL2 DPYSL4 DPYSL5 DRAXIN DRD2 DSCAML1 DSN1 DST DTL DTNA DTNB DTX1 DTX3 DTX4 DTYMK DUSP15 DUSP18 DUSP26 DUSP6 DUSP8 DYM DYNC1H1 DYNC1I1 DYNC2I2 DYNLT1 DZIP1L E2F1 E2F3 E2F7 ECE1 ECEL1 ECM1 ECT2 EDIL3 EDNRB EEF1A2 EEF1D EEPD1 EFNA4 EFNB2 EFNB3 EFR3B EFS EGFL6 EGR1 EHBP1 EHD2 EHD4 EIF2A EIF2S1 EIF3D EIF3F EIF4A2 EIF4E EIF4EBP1 EIF4EBP2 EIF4H EIF5A ELAVL1 ELAVL3 ELAVL4 ELF1 ELFN2 ELMOD1 ELOF1 ELOVL4 ELOVL6 ELP5 EMC10 EMILIN1 EML2 EML4 EML6 EMP2 EMP3 ENC1 ENDOG ENG ENHO ENKUR ENO1 ENO2 ENOSF1 ENOX1 ENPP2 ENTPD6 ENTREP1 ENTREP3 EPAS1 EPB41L1 EPB41L2 EPB41L4B EPHA10 EPHA8 EPHB1 EPHB3 EPHB4 EPHB6 EPN1 EPOP EPS15 ERC1 ERC2 ERH ERLIN1 ESRRG ESS2 ETFA ETFRF1 ETNK2 ETV1 ETV2 ETV4 EVA1B EVI5L EVL EXOSC10 EXOSC9 EZH2 F12 FAAH FAAP100 FAAP20 FABP6 FABP7 FAIM2 FAM107A FAM111B FAM131C FAM149A FAM161B FAM169A FAM171A2 FAM171B FAM181B FAM193A FAM20C FAM219A FAM234A FAM43B FAM8A1 FANCG FARP1 FAT3 FAXC FBL FBLL1 FBLN1 FBLN7 FBRSL1 FBXL15 FBXL16 FBXL17 FBXO2 FBXO25 FBXO31 FBXO45 FBXO7 FBXO9 FDFT1 FDPS FEM1B FEN1 FEZ1 FEZF2 FGD3 FGF1 FGF12 FGF13 FGF14 FGFBP3 FGFR1 FHL1 FHOD3 FILIP1L FIP1L1 FKBP10 FKBP14 FKBP1B FKBP4 FLNA FLNB FLRT1 FLYWCH1 FLYWCH2 FMN2 FN1 FNDC10 FOXB1 FOXM1 FOXO3 FOXO6 FOXP2 FPGS FRRS1L FRY FSD1 FSD1L FSTL1 FTH1 FUT1 FUT8 FUT9 FXYD6 FXYD7 FZD2 G2E3 G3BP1 GAB2 GABBR1 GABBR2 GABRB1 GABRB2 GABRB3 GABRG1 GABRG2 GAD1 GAL3ST3 GALNT10 GALNT8 GALNT9 GANAB GAP43 GAREM2 GARIN5A GARNL3 GAS6 GATAD2B GATM GBX2 GCA GCHFR GCK GCLM GDAP1 GDAP1L1 GDI1 GDPD5 GET3 GFAP GFOD1 GFOD2 GFPT1 GFRA2 GFY GIGYF2 GINS2 GINS4 GIT1 GLI3 GLIPR2 GLO1 GLRX5 GLUD1 GLUL GMNN GMPPB GNA12 GNAL GNAQ GNAZ GNB5 GNG11 GNG2 GNG3 GNG4 GNG5 GNG7 GNG8 GNL3 GNPTAB GOLGA7B GORASP2 GPANK1 GPC4 GPD1L GPI GPM6A GPM6B GPR137B GPR155 GPR162 GPR173 GPR176 GPR19 GPR37L1 GPRASP2 GPRC5B GPRIN1 GPRIN3 GPSM1 GPX8 GRAMD1B GRAP GRIA1 GRIA2 GRIA3 GRIA4 GRID1 GRIK1 GRIK5 GRIN1 GRIN2B GRIN2D GRINA GRK6 GRM1 GRM5 GRSF1 GSG1L GSTO1 GTF3C5 GTPBP8 GTSE1 GUCY1A1 GUK1 GULP1 H1-10 H1-2 H1-3 H1-4 H1-5 H2AC11 H2AC12 H2AC14 H2AC16 H2AC20 H2AC25 H2AX H2AZ1 H2AZ2 H2BC12 H4C3 HAGHL HAPSTR1 HAT1 HAX1 HBQ1 HCFC1R1 HCLS1 HCN2 HCN4 HDAC11 HDAC2 HDAC3 HDAC4 HDAC9 HDGF HDGFL3 HDHD3 HDLBP HECTD4 HECW1 HELLS HEPACAM HEPN1 HERC1 HES4 HEXD HEY1 HHIP HID1 HIP1 HIVEP2 HJURP HK1 HLA-B HLA-C HMBOX1 HMG20B HMGA1 HMGA2 HMGB2 HMGN1 HMMR HMOX2 HNRNPA0 HNRNPA1 HNRNPA2B1 HNRNPA3 HNRNPAB HNRNPC HNRNPD HNRNPH1 HNRNPH3 HNRNPK HNRNPR HNRNPU HNRNPUL1 HOMER1 HOMER3 HPCA HPCAL1 HPCAL4 HRAS HRH1 HRH3 HS6ST3 HSBP1 HSD11B1L HSD17B8 HSDL1 HSP90B1 HSPA4L HTRA1 HUS1 HYAL2 HYCC1 ICA1 ICA1L ID2 ID4 IDH2 IDH3G IDNK IER2 IER5L IFI27 IFITM2 IFITM3 IFRD2 IGDCC3 IGF2BP1 IGF2BP2 IGF2BP3 IGFBP2 IGFBP3 IGFBP4 IGFBP5 IGFBP6 IGFBPL1 IGSF3 IGSF8 IL13RA1 IL32 ILF2 IMPA2 IMPDH2 INA INAFM1 INPP5F INPP5J INPPL1 INSYN1 IPO4 IPO5 IQCE IQCK IQSEC1 IQSEC2 IRAK1 IRGQ ISYNA1 ITFG2 ITGA3 ITGA5 ITGB1 ITGB4 ITPK1 ITPRIP ITSN1 JAG2 JAKMIP1 JAZF1 JHY JPH3 JPH4 JPT2 JUND KALRN KANSL3 KAT2B KAT7 KAZALD1 KAZN KBTBD6 KCNAB2 KCNB1 KCNC1 KCNC4 KCND2 KCND3 KCNH2 KCNIP1 KCNJ10 KCNJ6 KCNJ9 KCNK10 KCNK3 KCNMA1 KCNN1 KCNQ3 KCTD10 KCTD12 KCTD16 KDM3A KDM5A KDM5D KDR KEAP1 KHK KIAA0319 KIAA0930 KIDINS220 KIF11 KIF15 KIF17 KIF1B KIF20A KIF20B KIF21A KIF21B KIF23 KIF24 KIF2C KIF3A KIF3C KIF4A KIF5A KIF5C KIFAP3 KIFC1 KIFC2 KIRREL3 KISS1R KLC1 KLF13 KLF3 KLF7 KLHDC10 KLHDC8A KLHL35 KMT2D KMT5A KNDC1 KNL1 KNSTRN KPNA2 KPNA5 KPNA6 KRAS KRCC1 KSR2 KXD1 LAMA1 LAMC1 LAS1L LBH LDLRAD3 LDLRAP1 LDOC1 LEMD1 LGALS3BP LGI3 LGI4 LHFPL4 LHFPL6 LHX1 LHX4 LIMD2 LIMK1 LIMS2 LIN28A LIN7B LINGO1 LINGO2 LITAF LIX1 LKAAEAR1 LMCD1 LMNB2 LMO1 LMO3 LMO4 LMTK3 LONRF2 LOXL2 LPCAT1 LPL LPP LRATD1 LRFN1 LRFN4 LRP1 LRP2 LRR1 LRRC23 LRRC3 LRRC59 LRRC73 LRRC8B LRRN2 LRRTM1 LRRTM2 LRRTM4 LSM2 LSM4 LSM8 LTBP3 LUZP2 LY6E LY6H LYNX1 LYPD1 LZTS3 MAB21L1 MACF1 MACIR MAD2L1 MAD2L2 MAF MAF1 MAGEE1 MAGEH1 MAGI3 MAGOH MAGOHB MAL2 MAML3 MAN1A2 MAN1C1 MAN2A2 MAN2B2 MANF MAP1A MAP1B MAP1LC3A MAP2K1 MAP3K11 MAP3K12 MAP3K13 MAP3K20 MAP6 MAP9 MAPK8 MAPK8IP1 MAPK8IP2 MAPK8IP3 MAPKAPK2 MAPRE2 MAPRE3 MAPT MARCHF1 MARCHF4 MARK3 MASP1 MAST3 MAST4 MASTL MATCAP1 MCF2L MCFD2 MCM2 MCM3 MCM4 MCM5 MCM6 MCM7 MCRIP2 MDGA1 MDK MED29 MED8 MEF2D MEGF6 MEGF8 MELK MESP1 METRN METTL5 MEX3A MEX3C MGAT1 MGAT3 MGAT4A MGAT4C MGAT5B MGME1 MGRN1 MICAL1 MICOS13 MICU1 MICU3 MID1 MIEN1 MIGA2 MINDY2 MIS18BP1 MISP3 MKI67 MLC1 MLH1 MLLT11 MLLT3 MMP15 MMP17 MMP2 MMRN1 MND1 MOAP1 MPC1 MPC2 MPND MPP2 MPST MRAS MRGBP MRPL11 MRPL2 MRPL3 MRPL40 MRPL51 MRPS15 MRPS9 MSANTD1 MSN MSRB3 MT2A MT3 MTRFR MTSS2 MTURN MTUS2 MUL1 MVB12A MYBL2 MYCBP MYCBP2 MYH10 MYH7 MYH9 MYL12A MYL6 MYL9 MYO16 MYO1B MYO5A MYT1 MYT1L N4BP1 NAA30 NAA38 NACAD NALF1 NALF2 NANOS1 NANOS3 NAP1L1 NAP1L3 NAPB NARF NASP NAV1 NAV3 NAXD NBEA NCAM1 NCAPD2 NCAPG NCAPH NCDN NCK2 NCKAP5 NCOA2 NCOA6 NCR3LG1 NCS1 NDC80 NDFIP1 NDN NDRG2 NDRG3 NDRG4 NDST3 NDUFA2 NDUFA5 NDUFA6 NEB NECAB2 NECAB3 NECAP1 NECTIN1 NECTIN2 NEDD4L NEDD9 NEFH NEFL NEGR1 NEIL2 NEK1 NEK2 NELFE NEO1 NES NEURL1 NEXMIF NF1 NF2 NFASC NFIA NFIB NFIC NFIX NGEF NHERF2 NHLH1 NHLRC4 NHSL1 NHSL2 NIBAN2 NICOL1 NID2 NKAIN1 NKAIN3 NKX3-2 NLGN2 NLGN3 NLN NLRP1 NMB NME4 NMU NOS3 NOVA1 NOVA2 NPAS3 NPDC1 NPLOC4 NPM1 NPM2 NQO1 NR2C2 NR2F6 NR3C1 NRCAM NREP NRG1 NRGN NRM NRN1 NRXN1 NRXN2 NRXN3 NSD2 NSD3 NSF NSG1 NSG2 NSMCE4A NTM NTNG1 NTNG2 NTPCR NTRK3 NTSR1 NUAK1 NUAK2 NUDT1 NUDT14 NUDT22 NUDT3 NUDT5 NUF2 NUP85 NUPR1 NUSAP1 NXN NXPE3 NXPH4 OAF OAZ1 OGA OLFM1 OLFM2 OLIG1 OMG OPCML OPRL1 OPTN ORAI2 ORC6 ORMDL3 OS9 OSBPL6 OST4 OSTC OSTM1 OTUB1 OXCT1 P3H2 P3H3 P4HA2 P4HTM PA2G4 PACS1 PAG1 PAICS PAK3 PAK4 PAK5 PALD1 PALLD PALM PALM3 PALS2 PANX2 PAPOLA PAPPA PAQR6 PARD3 PARD6A PARM1 PARP6 PARVA PAX7 PBK PBX1 PBX3 PBXIP1 PCDH10 PCDH11X PCDH11Y PCDH17 PCDH18 PCDH7 PCDH9 PCDHA12 PCLAF PCLO PCMT1 PCNA PCNX1 PCNX2 PCP4 PCP4L1 PCSK1N PCSK2 PDE1B PDE4A PDE4B PDE8B PDGFA PDIA3 PDIA4 PDIA5 PDIA6 PDLIM3 PDLIM5 PDLIM7 PDZD4 PEA15 PECAM1 PELI3 PEX11B PFN1 PGAP4 PGBD1 PGM2L1 PHACTR1 PHACTR3 PHF10 PHF21A PHF24 PHGDH PHIP PHLDA1 PHLPP1 PHPT1 PHYHIP PI4KA PIANP PID1 PIF1 PIGL PIH1D1 PIK3R1 PIMREG PIN4 PINK1 PIP4K2B PIP4P2 PIP5K1A PITPNC1 PITPNM1 PITPNM3 PKIA PKIG PKMYT1 PLA2G4C PLAAT3 PLCB1 PLCB4 PLCXD1 PLEKHA6 PLEKHB1 PLEKHB2 PLEKHG1 PLEKHG3 PLEKHG5 PLEKHJ1 PLEKHO1 PLIN3 PLK1 PLP1 PLPP3 PLPPR1 PLPPR3 PLPPR4 PLPPR5 PLTP PLXDC1 PLXNA4 PLXNB1 PLXNC1 PLXND1 PMF1 PMM1 PMP2 PMPCB PNCK PNMA1 PNMA2 PNMA3 PNMA5 PNMA6A PNMA8A PNMA8B PNMA8C PNOC PNPLA2 PNPLA6 PNPLA8 POC1B PODNL1 PODXL2 POLA1 POLA2 POLB POLD1 POLE POLQ POLR1D POLR1F POLR3A POLR3H POMP POMT1 POP1 POR POU2F2 PPARGC1A PPFIA2 PPFIA3 PPFIA4 PPIA PPIB PPIH PPIP5K2 PPM1D PPM1E PPP1CA PPP1CB PPP1CC PPP1R12B PPP1R13B PPP1R14B PPP1R16A PPP1R26 PPP1R37 PPP1R7 PPP1R9A PPP2R1A PPP2R2B PPP2R2C PPP3CA PPP3CB PPP4C PPP4R3A PPP6C PRC1 PRDX4 PRDX6 PRELID1 PREPL PRICKLE2 PRIM2 PRKACB PRKAR1B PRKAR2B PRKCB PRKCE PRKCZ PRKD2 PRMT1 PRMT5 PRNP PROSER1 PRPF19 PRPH PRR11 PRR13 PRR36 PRRT1 PRRT2 PRRT4 PRSS23 PRSS27 PRTG PSAT1 PSD3 PSEN2 PSMA4 PSMA7 PSMB1 PSMB2 PSMB6 PSMC3 PSMC6 PSPH PSPN PSRC1 PTBP1 PTCHD1 PTEN PTGDS PTK2 PTMA PTPN4 PTPRA PTPRE PTPRN PTPRN2 PTPRO PTPRZ1 PTTG1 PTX3 PURA PURG PWWP3A PXDN PYGB PYGO1 QARS1 QPRT R3HDM2 RAB11B RAB11FIP2 RAB11FIP4 RAB13 RAB15 RAB1B RAB34 RAB39B RAB3A RAB3B RAB3C RAB3IP RAB6B RAB9B RABEP2 RABGAP1L RABGGTA RAC3 RAD51 RAD54L RADIL RAI14 RALGAPA1 RALGDS RALGPS1 RALY RALYL RAMP1 RAN RANBP1 RAP1GAP RARA RARRES2 RASAL2 RASD2 RASGEF1C RASGRP2 RASL10A RASL10B RASSF4 RASSF7 RBFOX1 RBFOX2 RBFOX3 RBIS RBL1 RBM39 RBMS1 RBMS3 RBP1 RBPMS RBPMS2 RCAN2 RCC1 RDH11 RECQL4 REEP1 REEP2 REEP4 REEP5 RELL2 REST RETREG1 RETREG2 REV3L RFWD3 RGS16 RGS4 RGS5 RGS6 RGS8 RHOBTB1 RHOBTB2 RHOJ RHOT2 RIMKLA RIMS1 RIMS2 RIMS3 RIPOR1 RNASEH2A RNASEH2C RND3 RNF10 RNF103 RNF112 RNF150 RNF152 RNF180 RNF187 RNF208 RNPC3 ROBO2 ROGDI ROR2 RORA RPA1 RPA3 RPAP2 RPL23 RPL27 RPL7A RPLP0 RPP25L RPRM RPS15A RPS16 RPS17 RPS20 RPS23 RPS25 RPS3 RPS3A RPS4Y1 RPS6 RPS6KB2 RPS6KL1 RPS7 RPUSD1 RRAGB RRM1 RRM2 RRP12 RSBN1 RSPH14 RSPH9 RSRC1 RTBDN RTF2 RTN1 RTN3 RTN4 RTN4RL1 RTP5 RTRAF RUBCN RUFY3 RUNDC1 RUNDC3A RUNDC3B RUNX1T1 RUSC1 RUVBL1 RYBP S100A11 S100A16 S100A6 S100B S1PR3 SAAL1 SACK1D SAE1 SALL4 SAMD10 SAMD14 SAMD5 SAMD8 SAPCD2 SARAF SARM1 SBF1 SBK1 SCAF11 SCAI SCAMP1 SCAMP5 SCAPER SCARA3 SCD5 SCG3 SCN2A SCN3A SCN3B SCN4B SCN9A SCOC SCRG1 SCRN1 SDC2 SDC3 SDCCAG8 SEC11A SEC11C SEC13 SEC14L2 SEC31A SEC61A2 SEC62 SELENOM SELENOT SELENOW SEM1 SEMA3C SEMA4A SEMA4G SEMA5A SEMA6A SEMA6B SEMA6D SEPTIN10 SEPTIN11 SEPTIN3 SEPTIN8 SEPTIN9 SERP1 SERPINE2 SERPINF1 SERPING1 SERPINH1 SEZ6 SEZ6L2 SFRP1 SFRP2 SFT2D1 SFXN5 SGIP1 SGO1 SGSM2 SGTA SH2B1 SH2B2 SH2D3C SH2D5 SH3BP1 SH3BP5 SH3GL2 SH3GLB2 SH3KBP1 SH3RF3 SHC1 SHC2 SHCBP1 SHD SHISA4 SHISA8 SHMT1 SHROOM3 SHROOM4 SHTN1 SIDT2 SIK3 SIN3B SIPA1 SIRPA SIRT2 SIVA1 SIX2 SIX3 SKA1 SLC12A2 SLC12A6 SLC16A2 SLC17A6 SLC1A3 SLC1A4 SLC1A5 SLC1A6 SLC22A17 SLC24A3 SLC25A1 SLC25A3 SLC25A4 SLC25A41 SLC25A5 SLC26A11 SLC26A6 SLC2A1 SLC2A11 SLC2A4RG SLC32A1 SLC35A3 SLC35E1 SLC35E4 SLC35F6 SLC38A1 SLC38A7 SLC39A1 SLC43A2 SLC45A1 SLC48A1 SLC4A3 SLC4A8 SLC66A1 SLC6A1 SLC6A11 SLC6A17 SLC6A8 SLC6A9 SLC8A1 SLC8A2 SLC9A6 SLC9A7 SLC9B2 SLCO3A1 SLCO5A1 SLIT1 SLITRK3 SLITRK4 SLX4 SLX4IP SMARCA2 SMARCC1 SMC2 SMC4 SMCO4 SMIM10L2A SMIM10L2B SMIM12 SMIM45 SMIM8 SMO SMOX SMPD3 SMPD4 SMTN SNAP25 SNAP91 SNCAIP SNCG SNN SNPH SNRNP25 SNRNP40 SNRPA SNRPB SNRPD1 SNRPD3 SNRPF SNRPG SNRPN SNU13 SNX10 SNX21 SNX6 SOBP SORBS2 SORBS3 SORCS1 SORL1 SOX11 SOX12 SPAG5 SPARC SPARCL1 SPATA20 SPATA7 SPC24 SPEN SPIN1 SPINT2 SPIRE1 SPIRE2 SPNS2 SPOCK2 SPON1 SPON2 SPOP SPRN SPRY1 SPRYD3 SPSB4 SPTAN1 SPTBN1 SPTBN2 SPTBN4 SQSTM1 SRCIN1 SRF SRGAP3 SRP54 SRPK2 SRPRA SRPX2 SRRM1 SRRM3 SRRM4 SRSF1 SRSF10 SRSF2 SRSF3 SRSF9 SS18L1 SSR1 SSR2 SSR3 SSRP1 SST SSTR2 ST6GAL2 STAP2 STAT2 STAT3 STAT5B STAU2 STIP1 STK10 STK11IP STK32C STK39 STMN2 STMN3 STMN4 STOML1 STOML2 STOX2 STPG1 STX1A STX1B STX4 STXBP1 SUPT16H SUPT5H SUSD4 SV2A SV2C SVOP SWAP70 SWI5 SYBU SYN1 SYN3 SYNE1 SYNGR1 SYNGR3 SYNM SYNPR SYP SYT1 SYT11 SYT12 SYT13 SYT14 SYT16 SYT17 SYT5 SYT6 SYT7 TACC3 TAFA5 TAGLN TAMM41 TANC2 TANGO2 TAOK3 TAP1 TASOR2 TAX1BP1 TAX1BP3 TBC1D1 TBC1D10B TBC1D31 TCEAL2 TCEAL3 TCF3 TCF4 TCF7L1 TCF7L2 TDG TEAD4 TENM1 TENM2 TENT4B TENT5B TERF2IP TES TESC TEX2 TFAP2B TFDP1 TFPI2 TFR2 TGFB1I1 TGFBR1 TGFBR3L TGIF1 TGIF2 THOC6 THRA THSD7A TICRR TIE1 TIMELESS TIMM17B TIMP1 TK1 TLCD3B TLE2 TLN1 TLN2 TMA16 TMCC2 TMEM109 TMEM127 TMEM130 TMEM145 TMEM150C TMEM151B TMEM160 TMEM163 TMEM178B TMEM179 TMEM181 TMEM187 TMEM201 TMEM219 TMEM222 TMEM229B TMEM240 TMEM256 TMEM266 TMEM271 TMEM35A TMEM38A TMEM52 TMEM54 TMEM59L TMEM63C TMEM74B TMEM9 TMEM91 TMEM97 TMOD2 TMPO TMSB15A TMSB4X TMTC2 TNC TNFRSF21 TNNT1 TNPO2 TNR TOMM22 TOP2A TOP2B TOP6BL TOR1AIP2 TOX TP53 TPCN1 TPD52 TPM1 TPM2 TPM3 TPM4 TPPP TPPP3 TPRG1L TPRKB TPX2 TRABD TRAF4 TRAK2 TRAPPC9 TRIB2 TRIM28 TRIM3 TRIM36 TRIM37 TRIM47 TRIM67 TRIM9 TRIO TRMT112 TRMT2A TROAP TRUB2 TSC22D1 TSC22D4 TSHZ1 TSHZ2 TSLIG3C TSPAN11 TSPAN13 TSPAN3 TSPAN7 TSPYL2 TSPYL4 TTBK1 TTC23 TTC9B TTLL7 TTYH1 TUB TUBA4A TUBB2A TUBB2B TUBB4A TUBB4B TUBB6 TUBGCP3 TULP4 TUNAR TXLNA TYMS U2AF1L4 UBAC1 UBE2C UBE2D3 UBE2D4 UBE2G1 UBE2I UBE2S UBFD1 UBL3 UBL4A UBN1 UCHL1 UCP2 UFD1 UGP2 ULK3 UNC13A UNC79 UNKL USE1 USP37 USP49 USP9Y VAC14 VAMP1 VAMP2 VAMP3 VASP VAT1 VAT1L VCAM1 VCL VCP VEGFB VGF VGLL3 VIM VPS26B VPS33B VPS37D VPS41 VPS45 VPS53 VPS9D1 VRK1 VSNL1 VSTM2A VSX2 WASHC4 WBP2 WDFY3 WDR1 WDR44 WDR54 WDR62 WDR76 WDR82 WFIKKN1 WIPF2 WIPF3 WIZ WLS WNK2 WNT4 WRAP53 WWC1 WWC2 WWC3 WWP2 WWTR1 XBP1 XIAP XKR4 XKR6 XPR1 XRCC6 YARS1 YBX2 YBX3 YLPM1 YPEL3 YWHAB YWHAG YWHAH ZBTB20 ZBTB24 ZBTB4 ZBTB7C ZBTB8B ZC2HC1A ZC3H6 ZCCHC12 ZDHHC14 ZDHHC15 ZDHHC2 ZDHHC21 ZDHHC3 ZER1 ZFAND2A ZFHX4 ZFP36L1 ZFP41 ZFP90 ZFR2 ZFX ZFYVE19 ZFYVE27 ZHX1 ZHX3 ZIC1 ZIC2 ZKSCAN2 ZMAT3 ZMIZ2 ZMYND10 ZMYND11 ZNF135 ZNF148 ZNF2 ZNF217 ZNF219 ZNF25 ZNF32 ZNF385D ZNF445 ZNF493 ZNF511 ZNF513 ZNF517 ZNF536 ZNF540 ZNF557 ZNF581 ZNF592 ZNF593 ZNF622 ZNF626 ZNF638 ZNF653 ZNF660 ZNF664 ZNF704 ZNF711 ZNF793 ZNF800 ZNF804A ZNF853 ZNF91 ZNFX1 ZNRF1 ZW10 ZWINT ZYX
